Gene lists read by software from the paper's tables and supplementary files (Rummagene). Names were converted to human gene symbols, whatever the organism studied; row order is not kept.

Genes (5): GAPDH, KLF4, NANOG, POU5F1, SOX2
Column: 41389_2025_Article_553.nxml-Table_2-Gene

Paper: PMC11954930
